Paper: PMC12674457
Source: Rummagene, which extracts columns of genes from supplementary tables. Genes are given as human symbols even where the study used another organism, and not in the table's order.

Column: nihms-2112474.nxml-Table_2-HPV-negative_HNSCC
Genes (12): CHRAC1, ATAD2, DNMT3B, PHF20L1, SENP2, NSD1, ASH2L, SENP5, ACTL6A, PRDM9, NSD3, FXR1

Column: nihms-2112474.nxml-Table_3-Chromatin_Factor
Genes (39): TDRD1, HDAC9, CBX2, TCF19, PRDM13, ORC1, SP100, PRDM15, BCL11A, CHD3, PYGO1, DPF3, CDYL2, BAZ2B, SETD3, CBX3, SP140, BRD8, KDM5D, SETD7, UHRF1, SMARCD3, SMARCA2, ING1, SENP1, SMYD1, DPF1, KDM3A, SMYD3, SETMAR, PYGO2, L3MBTL4, PRDM1, PHF24, BAZ1B, SAE1, CBX7, HDAC4, KAT2B

Column: NIHMS2112474-supplement-MMC8.docx-8-Unnamed_0
Genes (10): CHD7, CBX8, PRDM12, PRDM11, BRD7, SMARCA1, H2AJ, RNF2, MTA3, GTF3C2

Column: NIHMS2112474-supplement-MMC8.docx-8-Unnamed_1
Genes (7): PRMT8, SND1, DPF1, RNF40, GTF3C1, KDM1A, KDM5B

Column: NIHMS2112474-supplement-MMC6.xlsx-HPV-_HNSCC_genes_and_CD8A-Supplementary_Table_5_Chromatin_and_non-chromatin_factor_genes_anticorreltaed_with_CD8A
Genes (774): KDELR2, HILPDA, SLC9A5, KIF3C, ANAPC15, TOMM20, FCF1, HACD3, USH1G, CERS6, TBL1XR1, CBFA2T2, TMEM68, NECAB3, RYK, PSEN1, NUTF2, PRKRA, VPS37D, POU6F2, PLA2G4A, EMC8, RAE1, INPP5A, TRA2B, TGIF1, SLC25A33, CDC50B, EPCAM, EHBP1, MRPS35, DHCR7, IGSF11, DKC1, SLCO1A2, C1GALT1C1L, SLC25A17, CUL4A, NARS2, UXS1, TCEA1, ARL2BP, VAPA, GTPBP3, SRPRB, TENT4A, SPINK1, LGI3, ERI3, PLEKHG6, NDUFAF8, PLAC1, HIC2, PLAG1, SENP2, ESM1, CDIN1, SLC33A1, PAQR3, CDYL, ALG3, FKBP9, VAX2, HSD11B1L, RAC3, WNT7B, PACC1, GMPS, COX6B2, ASIC4, PARD6B, PPP1R3G, AMN1, MORF4L2, B4GALT4, NAE1, NOL3, SRXN1, FAM89A, MICAL3, BAIAP3, JOSD1, STPG1, IMPDH1, UBE2E3, CMSS1, NFS1, SPICE1, ULBP1, LRRC57, SMARCA1, CFAP20DC, RTN3, ETNK2, ABCB9, SMOX, MPLKIP, RTN4R, NCKAP1, OTUD3, SSR3, CNIH1, ANAPC13, RPN1, GBX2, SLC15A2, AQP11, ENOPH1, PSME4, RSPH14, PDIA2, PRDM13, KPNA7, CDR2L, METTL5, HMGA2, G6PD, MYL7, DUS4L, NT5DC2, SUN1, ACTR3B, GPX2, OSGIN1, CD55, RNF227, NUPR2, BRMS1L, COP1, C1QL4, SLC29A4, RAB6B, LRRC73, COX7A2L, NGRN, DNM1, MRPL30, OLFML2A, COMMD6, MOK, SLC16A8, PRKCI, DPH6, GJB4, CRCP, SMYD3, DUSP9, VEGFA, MTX2, MAFG, PAWR, POLR2J, RAX2, TBCE, CLDN12, NME4, DVL3, SMIM24, SUGCT, AKR7A3, JAG2, KLHDC9, NAP1L2, DTD2, CLDND1, DDX27, C1QTNF12, LCLAT1, MNAT1, ALDH3A1, APC2, PCSK9, RPE, ZNG1B, RNF2, LRTOMT, FADS1, CFAP251, SIX4, DDX47, NUDT14, NHSL3, MAP4K4, AMN, GALNS, GSTP1, TULP3, POLD2, SCD5, PEX11A, GSS, GNB5, MAP4K5, ZNF664, SLC5A12, STC2, ABCF3, KMT5B, GSTM3, ATP1B3, PRORP, CABYR, ABCC1, CD9, FXR1, DPF1, HKDC1, WDR12, KLRG2, CPOX, GSTA4, AGAP1, PLXNB3, MAP4K2, DGCR6, KRT74, ENO2, PSMD14, CBX1, CBX8, MRPL36, GPN1, SPDYC, TXNDC12, SOX13, COA8, LARP1B, SLC50A1, KCNMB3, PRPSAP1, BZW2, ABCC5, SLC35E1, HUS1, ONECUT1, TMEM41A, TFRC, HMGB3, LRP4, PTHLH, CLXN, DSG2, DPY30, LRPPRC, TGDS, DEXI, SUN3, CADM4, RIT1, EPS15L1, LAPTM4B, ERGIC2, G2E3, MAP6D1, CSNK2A1, ASTE1, PHLDB2, RRAS2, GCSH, YAP1, PLA2G10, NQO1, VMA21, SWI5, PKD1L2, SLC30A10, UQCC6, LSG1, RNMT, AGBL5, E2F6, OSBPL1A, TRMT61B, CBARP, EIF2AK1, TRIM45, SOX12, DLX6, MTMR2, PLEKHG4, NCBP2, MAP3K21, ETAA1, ZFP64, LAMB3, MKS1, TMX2, SPAG16, SLC12A8, BTBD16, UGT1A6, NYAP1, TP63, FNDC11, EFNA4, TSPAN13, TMEM44, P3H4, HSD11B2, IGF2BP3, MEAF6, SPG21, B3GALNT2, DLG1, TMEM184B, MTMR12, ZP3, NANP, FOLR3, GFM1, CYP2W1, JAKMIP3, KCMF1, SEMA4F, CNIH2, PDRG1, PAK2, UNKL, DCUN1D2, ASPSCR1, EML6, CLBA1, PLEKHA1, ABCB6, PCYOX1, MPP3, GPATCH2, CNOT11, OPA1, SIAH2, SPATS2, MTA1, GEMIN2, TDG, MRPL48, TMEM81, INTS6, METTL2A, FLVCR1, ABHD10, PTGS2, BAIAP2L1, POFUT1, ZNHIT6, PLA2R1, GPAM, SEC61G, SLCO3A1, CTH, HSD17B3, SSRP1, SLC25A36, NIFK, MEX3A, RIPPLY2, IGF1R, RSRC1, PIR, GAST, PSMD2, GGT7, FAXC, OVOL2, ACTL6A, UGT1A9, PCID2, USP31, LSM4, TSPAN6, PIGU, YIPF4, TMEM14A, SINHCAF, PCYT2, WDR45B, TOM1L1, SMIM13, GMEB2, METRN, ZBTB35, PPP1CB, MARK1, NOL10, ECE2, GRTP1, IMPACT, TTL, MLLT11, CASKIN1, APMAP, METAP1, TCHH, VAPB, BCAM, LY6G6D, HSF2BP, ADGRA3, PRELID3A, IPO5, KLHL12, ASCC1, GID8, GSK3B, AS3MT, OST4, TMEM181, FIGNL1, LZIC, PYCR1, MATCAP2, TBC1D7, FBXO45, PNCK, PLS3, KISS1R, CMAS, CDK5R2, ISM2, GPC1, MMP15, PPP2R5A, POLR2D, SCHIP1, SENP5, B3GNT4, LHX5, EIF1, PSMD7, PGBD4, DCUN1D5, ARHGEF16, EIF4A2, RFC4, DBT, ZNF219, PEDS1, YY1, SNAPC1, SLC7A6, MIMS1, PLLP, GYG2, AMMECR1L, CCDC74B, CATSPERZ, PNO1, MIX23, TSN, ATRAID, YKT6, LMAN2L, TMC7, TAF1A, ARHGAP39, IRS2, OLA1, TRAF7, WNT9A, TRIP13, ARTN, DEFB126, SNRPA1, CCT6A, ETV4, ITCH, MLF1, TMEM39A, RHBDL1, CENPX, CKB, NMB, MYRF, PGRMC1, RAB22A, TUBG2, KCNK1, UGT1A1, RCOR2, KPNA4, OSER1, PAIP1, GALNT3, TMEM161A, NSMF, AHCY, SLC35D4, CERK, FAM168B, TFB2M, WDR72, LZTS3, MKKS, SLAMF9, AKR1C2, ZNF772, EMILIN3, ATP6V1B1, ODR4, ITPKA, KDM5B, BAG2, TOP1MT, KCNS1, NDRG4, ZC3H8, GDPD2, SLC39A4, NAXE, ACBD6, PCCB, NACAD, TM2D1, CHP2, MXRA7, IGFBP2, SEH1L, ARG2, NAB1, CLDN1, SDHAF3, RNF7, SLC6A8, SLC52A3, RAB5IF, TMEM168, MANBA, URI1, LDAF1, TRMT112, TMEM9, MAPK10, CCT4, COL4A5, SLC16A5, CDH24, ICAM5, KAT2A, ADGRL1, VKORC1L1, DLX2, CCDC93, ADIPOR2, SLC7A4, PCP2, GORASP2, DDB1, NELFCD, CBS, ARMC10, PDGFA, SSB, SNCB, TMEM185B, RNF128, QSOX1, SLC9D1, B4GALNT4, TRPT1, AKR1C3, UBE4B, WDPCP, TYRO3, ZNF74, EEF1G, MFN1, SLC2A1, GPHRA, AGO3, CALB1, FAM131C, DHX40, IFT80, SLC35G1, PRPH, BRIX1, IARS2, PRDM11, MSLN, TLCD3A, HMGA1, ATPSCKMT, TMEM120B, FANCE, OTX1, MED20, GLI2, NUP35, CAMSAP2, DERA, SDC1, NIP7, NIPA1, PDCD10, RND2, F11R, FAHD2B, ZDHHC9, HNF4A, B9D1, BCL2L10, MZT1, DENR, GLG1, KLHL42, DIS3, DCUN1D1, NRG4, SS18L1, MIPOL1, CPNE2, ST13, CHRNA4, PTPRS, GET4, CETN2, TMEM216, PKP4, NPC1L1, CFDP1, FAM131A, CLDN6, ZNF639, PEX5, FKBP1B, TPD52L2, ANKK1, IQCC, FAM220A, RMND5A, ZCCHC3, STAMBP, KLF5, ITPRID2, OXCT2, H2BC15, LNPK, BFSP1, NT5C3B, PYCR2, GALNT18, TCFL5, ST3GAL3, SEC22A, CA14, B4GALNT1, BID, POLR2C, EXTL2, UCHL1, NDUFB9, TPD52L1, PLA2G12A, MRAP2, NPB, MAST1, PRKCZ, DNAJB11, ERGIC3, ALDOC, STRAP, ZNF705D, PNPLA3, HOGA1, MTCP1, NINL, ADAMTSL5, RAP1GAP, PPP1R13B, PHF13, BRSK2, PFN2, TNFRSF10D, MRPL3, AADAT, ASNS, TFR2, ATRN, IGF2BP2, PRAP1, MEMO1, YTHDF1, FOXH1, LRP8, DNAJC21, SRP9, UNC119B, UGT1A10, CENPA, KRTCAP3, TRIT1, SLC7A8, UGT1A3, CLCN2, KLHL7, FKBP6, DSTN, PRKAA1, HAUS2, GLRX3, TSPAN9, WNT2B, GCAT, DESI2, MRPS24, SMYD2, JPT2, LSM14B, AMZ2, UMPS, FBRSL1, OSTC, CYB5R2, CEP20, NUDT21, NUBPL, TMEM106C, ARID3A, MED10, COMMD2, RPP21, PPME1, ODC1, AKR1C1, INSIG2, PLS1, GFPT1, PTPRN, CLPTM1L, NR2C2AP, SLC3A2, COIL, AK7, FOXK2, BAIAP2, SLC48A1, SLC7A11, CMTM4, DDR1, ZBED4, CRKL, PFKFB2, NGB, CDIPT, CEP70, TBCCD1, HSD17B1, TMEM267, DHODH, AP2M1, ME1, LAMC2, DDX18, PIMREG, TRPV4, AFMID, MORC2, TMEM17, ERG28, MRGBP, PPP1R1C, CCNB1IP1, MYNN, PGAP4, ACSS2, ZNRF3, MED19, CCDC91, GCLC, ARL13B, RCN2, IMMP1L, FSTL4, CYP4F11, MTSS2

Column: NIHMS2112474-supplement-MMC6.xlsx-HPV_HNSCC_genes_and_CD8A-Supplementary_Table_5_Chromatin_and_non-chromatin_factor_genes_anticorreltaed_with_CD8A
Genes (682): JPH3, ROBO3, PNLIPRP3, GATAD2A, TANC2, TCHH, RUSC1, HBQ1, ELOA, NGB, TMCC1, KLF14, CWH43, BZW2, LAMC3, FTO, CNOT11, TMEM177, CLDN12, CFAP20, GNPNAT1, MRTO4, CDH13, REXO2, DNAJC6, TCFL5, KRT6B, USB1, ULBP3, MAFK, EML6, PPP1R14B, PTHLH, SND1, SH3D19, DSG1, AMACR, HYCC1, PORCN, CPA4, TMEM141, CHD7, FAM3C, PDLIM7, BRINP1, UBE2E3, PKP3, KNOP1, MTMR2, MRPL36, SPRR4, KCTD21, CLCF1, HOMER2, RAB11FIP5, PRDM12, PPT2, EIF2S1, SLC38A7, DYNC1I2, KDM5B, METAP1D, SH2D5, MNT, COPB2, MSX2, AHNAK2, LRRC8E, PSME3, TM4SF19, ADGRG1, NMB, SQLE, DYNLT3, KLK13, VWA1, GSTA3, KCTD10, TSC22D2, IFNLR1, ARF1, PCDHB15, STRIP2, SRI, KDM1A, GPR153, HIF1A, RNF2, NLRP10, SIAH1, MMP16, KLF7, TMEM63C, ATL1, MN1, CAV1, SATB2, SLC38A5, ZFYVE21, PINK1, ZNF365, ABTB3, DYNC1LI2, STRN3, TTLL12, AGPAT4, ALPK3, WASF3, BCAR1, SEMA3B, PLAC1, SLC25A13, INHBB, YWHAZ, MMP1, CST6, PSMD7, PODNL1, MAP4K5, UCHL3, ABCF2, RNASEH1, TXNRD3, KRT17, GOT2, NDEL1, SPRR1B, SPRR2B, STPG1, THSD1, DCBLD1, MET, PLK2, PRKAB2, MMADHC, VAT1, MLLT11, COL28A1, AKNAD1, NAE1, DGCR2, PGLYRP4, UBE2V1, PCSK1, SEMA3C, NUP93, THRB, SLC27A4, SYT7, PCDHGC4, GBX2, MYH16, ARL2BP, PITX2, DSTN, OR6C70, HTR1D, SLC19A2, CCT5, MAGEA9B, SLC52A3, STRAP, GPRC5A, IGFL3, CD248, PFN2, PDLIM5, OGFOD1, PLS3, RNF39, ATP2C2, TH, BARX2, GNG4, BAIAP2L1, ARHGAP32, CNTN1, RAB22A, IRX4, TENT4B, TUBB3, CLCA2, COL2A1, SRRM3, ADAM15, PHAF1, XK, SLC16A1, PAQR5, CIAPIN1, TMEM79, MYORG, VKORC1L1, SLK, SLC41A3, FNDC4, ZNF697, PTPRN, LONP2, CIDEA, AKR1B15, SLC10A6, AK4, LRP11, SAMD15, PRDM11, SLC35G1, BDNF, H2AJ, CYTH3, IGF2BP2, LARGE2, DHX32, RNF40, ITFG1, S100A10, RTN4, GJB6, JUP, SPTLC3, CRLF1, COG4, SHC1, PDGFC, GTPBP4, LIPK, TMED3, SNX33, DARS2, PIP5K1A, HOXA11, MSTO1, MMP3, LAD1, FCF1, KIF6, SHANK2, RIOX2, PRMT8, GORASP2, MMP8, NEK5, POGLUT2, SLC35D4, WNT7A, DMKN, SMCP, EFNA3, YRDC, KLC3, PPBP, INPP5A, LMNA, PREP, LRRC59, PITPNM2, SLITRK6, PTPRU, FGF11, RAET1G, TANGO6, QSOX1, MAP3K21, WWC2, E2F4, SDC1, NIFK, EFNA1, CGB8, ABHD12B, KCP, HGS, SEPTIN5, COL4A6, EIF3B, ERG28, TBL1X, DHCR7, APLN, NKIRAS2, CYP51A1, RAB17, FAM89A, MICALL1, HILPDA, WASL, CTPS1, TUFT1, DNAAF5, P4HA3, UCK2, PITRM1, YTHDF1, SLC51B, SPAG9, AREG, PSKH1, NCKAP5, SYTL5, TACC2, KHDC1L, MAP7, F2RL1, PLPPR2, AJAP1, ELMO3, ASAH2B, LRRC41, PEX11A, OTOP2, ASCC2, CHPF, FASN, ZHX3, CRPPA, VGLL1, CTAG1B, ISG20L2, SLC38A4, CFAP92, SLC6A11, SNAI2, VAPB, YWHAQ, FBXL22, KLK7, CKB, NCKAP1, EXOSC6, MYO1D, RAP1GAP, DCTN1, GDPD2, CTSV, PRRG1, CALM1, SSH3, SRPX2, LTBR, BBS2, MTA3, COL13A1, KIF1C, DUSP9, MAP4K4, TUBB6, P4HB, TBL2, RGS20, DLGAP4, RNASE7, UCHL5, FBLIM1, SACK1H, IER3, CERCAM, AIG1, CAMSAP2, NKAIN1, IARS2, MYC, MORF4L2, PPP2R3A, SH3TC2, AHSG, LZIC, SGMS2, CDC42BPB, ITPRID2, PNP, CBX8, POLR3H, BNIP3, SH3GL3, LY6G6C, ABLIM1, STAU1, ATP6V1D, SERINC2, PNO1, ARG1, RAN, UBE3C, CCDC85C, SMTN, CTIF, ACTN1, TMCO1, MCU, SLC6A2, MDFI, NCDN, DOCK6, ANO10, NSMF, UTP4, STX3, RHOBTB1, SPRR2G, RASAL2, CDK6, PLIN3, ARTN, PTS, NIPAL1, ACTG1, CLBA1, ZDHHC1, WDR43, KLHL7, AP1M2, CTTN, CMIP, PLXNA2, CSNK2A2, TYRO3, PLEKHM1, ACP7, MMP13, FIBCD1, SC5D, TMC7, SBDS, KLC1, USP2, MATN3, RHOD, HK2, AMFR, F3, CFAP20DC, LRP5, BZW1, SERP1, TPD52L2, IRS1, DCUN1D5, KLK8, GJB2, CMTM4, ADGRA1, ZNF556, RBFOX2, FLG, ARSJ, RAB38, DNAH3, PLEKHN1, MYH10, DRD2, SRGAP1, MYO10, TSLIG3A, PCDHGA1, TES, KLK9, DHODH, OR10A3, KPNA7, CYFIP1, IL36R, USP10, ULBP2, CCT6A, TMEM117, FAM222B, CC2D2A, BMPR1B, TMBIM1, WLS, RAB1A, ADRA2C, YKT6, NETO2, PWWP3B, ARHGEF4, ARL4D, DDX19A, RABGEF1, SLC24A3, TBC1D8B, DDN, MYBPHL, RDX, CTBP2, SOX11, PAQR7, TUBA4A, UBE2H, ACVR1, ACTBL2, KLK5, CDR2L, SLC16A2, UPP1, WWC1, GTF3C1, CYB5B, EFNA2, TBKBP1, PCDHGC3, BDKRB2, GSTO2, PSG9, ZNF114, POLR2C, KDELR2, GOLGA2, MMP10, REEP6, SUN3, CCT3, ARMH4, TGFA, TDG, B4GALNT3, FSTL3, NOL10, UAP1, HRNR, PHKB, SPEG, BRD7, TFAP2C, ARPC1A, ACTR3B, ADAMTSL5, SPRYD7, MAP3K9, TNNI3, GNB2, B3GNT4, CHMP3, PVR, LUZP1, SELENOI, FLRT3, SLCO3A1, DUSP14, CDK5R1, HSD17B1, CNEP1R1, EPHB3, GRIK2, IBSP, MMP15, DDX18, CFAP263, LRRC8A, BFSP1, RCOR1, FURIN, SUGCT, BTRC, EREG, HSPA12A, NPEPPS, GAST, CXCL5, ENTREP3, DHX38, MTURN, PYGL, UBE2Q2, MYOF, HYAL1, IL17RE, MVD, DNAJA2, PAM, PROS1, NRG4, ZDHHC9, EDC3, SORD, SLC25A39, SPOCK1, TPPP3, PYCR1, NSG1, MEAK7, ATP6V0D1, LIMK2, EFNA5, POR, LHX5, PRSS23, ZCCHC14, ACLY, SLC6A17, B4GALT2, SRPK2, FZD3, BOK, DUS2, RNF128, RTL8C, LCLAT1, MRPL3, CDH1, SSR3, MBOAT2, ATP7B, PCDHB16, NUTF2, PLCB3, PDIA5, RPL7L1, CMTR2, NIP7, CCDC86, IL22RA1, RASL11B, PFKFB2, NOC2L, AGPS, TRIM9, STON2, DFFA, RBP1, VPS35, SUN1, CD55, CD151, PPME1, HMGA2, SF3B3, DVL1, PI3, METTL2B, NLRX1, PAIP2B, TTC39A, PLCD3, SOX15, PMM2, DDX28, PALS2, TPD52L1, BYSL, BCHE, FOSL1, FTSJ1, YWHAG, KLK11, GTF3C2, REEP3, RCAN1, GALNT3, PDF, TTPAL, FER1L6, SLC7A11, CBARP, EFNB2, PUSL1, LDHB, CALB2, LRRC42, MPIG6B, UBTD1, KLK10, GFOD2, DPF1, MPP4, SYN3, CNOT12, HSD17B12, NSUN2, HMOX2, SMIM30, ANKFN1, DSC1, PHLDB2, FKBP9, KATNB1, HOMER1, CRABP2, HEATR3, SRPX, SMARCA1, NOB1

Column: NIHMS2112474-supplement-MMC3.docx-0-HPV-negative_HNSCC_N_421
Genes (11): ATAD2, SENP2, SENP5, NSD3, BRD9, ASH2L, FXR1, PHF20L1, CHRAC1, DNMT3B, ACTL6A

Column: NIHMS2112474-supplement-MMC2.docx-0-HPV-negative_HNSCC_N_421
Genes (6): EP300, KMT2E, PRDM9, NSD1, CREBBP, KMT2C

Column: NIHMS2112474-supplement-MMC1.xlsx-Protein_Methylation_211-Unnamed_2
Genes (8): PRMT3, PRMT7, PRMT5, PRMT9, PRMT2, PRMT6, PRMT8, PRMT1

Column: NIHMS2112474-supplement-MMC1.xlsx-Protein_Methylation_211-Unnamed_3
Genes (9): L3MBTL4, SCMH1, L3MBTL1, SFMBT1, SFMBT2, MBTD1, SCML2, L3MBTL3, L3MBTL2

Column: NIHMS2112474-supplement-MMC1.xlsx-Protein_Methylation_211-Unnamed_4
Genes (27): CBX1, CHD3, MORF4L1, CHD4, CBX2, CDYL, CHD7, CBX3, CBX7, CHD1, CDYL2, CBX4, CHD5, KAT5, CDY1B, CDY1, MPHOSPH8, MSL3, CDY2A, CHD8, CBX6, CBX5, CHD9, CHD6, CHD2, CBX8, CDY2B

Column: NIHMS2112474-supplement-MMC1.xlsx-Protein_Methylation_211-Unnamed_5
Genes (67): PHF14, TRIM28, TRIM66, TCF19, SP100, DIDO1, PHF10, ZMYND8, PHF19, PHF24, PHRF1, PHF8, PHF21B, CHD5, FANCL, ING3, PHF6, SHPRH, PHF5A, PHF11, BAZ2A, BAZ1A, PHF3, PHF13, TRIM33, PHF2, PHF20L1, UHRF1, PYGO2, ING1, JADE3, BAZ2B, CHD4, SP110, MLLT10, BRD1, DPF3, JADE1, PYGO1, DPF1, PHF21A, BRPF3, PHF7, ING5, MLLT6, RSF1, TRIM24, TAF3, SP140L, ASH2L, PHF12, SP140, DPF2, BAZ1B, PHF23, CHD3, PHF20, NFX1, INTS12, BPTF, FBXL19, PHF1, MTF2, CXXC1, ING2, ING4, BRPF1

Column: NIHMS2112474-supplement-MMC1.xlsx-Protein_Methylation_211-Unnamed_6
Genes (30): TDRD10, TDRD6, FMR1, SMN1, TDRD5, SMNDC1, UHRF2, MTF2, SND1, UHRF1, TDRD12, TDRD9, PHF1, TP53BP1, TDRD1, TDRKH, TDRD7, STK31, FXR1, RNF17, PHF20, SGF29, TDRD3, LBR, SMN2, FXR2, AKAP1, ZGPAT, PHF20L1, PHF19

Column: NIHMS2112474-supplement-MMC1.xlsx-Protein_Acetylation_60-Unnamed_2
Genes (26): KAT2A, BRD3, BRD4, CECR2, BRD7, ATAD2, BRD10, PBRM1, BRD2, CREBBP, SMARCA4, BRPF3, BRD9, EP300, ATAD2B, KAT2B, BRPF1, BRWD3, BRDT, SMARCA2, PHIP, BRWD1, TAF1, BRD1, TAF1L, BRD8

Column: NIHMS2112474-supplement-MMC1.xlsx-Protein_Sumoylation_16-Protein_Sumoylation_16
Genes (7): PIAS3, SUMO4, PIAS2, PIAS1, SUMO3, PIAS4, UBE2I

Column: NIHMS2112474-supplement-MMC1.xlsx-Protein_Sumoylation_16-Unnamed_1
Genes (6): SENP5, SENP2, SENP6, SENP1, SENP3, SENP7

Column: NIHMS2112474-supplement-MMC1.xlsx-Histone_Ubiquitination_15-Unnamed_1
Genes (5): BAP1, USP22, USP16, USP21, USP3

Column: NIHMS2112474-supplement-MMC1.xlsx-DNA_Methylation_25-Unnamed_2
Genes (9): MECP2, MBD6, MBD4, MBD3, MBD2, MBD5, MBD1, BAZ2B, BAZ2A

Column: NIHMS2112474-supplement-MMC1.xlsx-DNA_Methylation_25-Unnamed_3
Genes (8): PBRM1, MTA3, BAHCC1, TNRC18, BAHD1, RERE, MTA2, MTA1

Column: NIHMS2112474-supplement-MMC1.xlsx-Chromatin_remodeling_complexes-Unnamed_0
Genes (26): ARID1B, ARID4A, ACTL6B, SMARCC1, ACTL6A, BCL7A, ARID1A, SMARCA1, SMARCA4, BCL11B, SMARCA5, PBRM1, BCL7C, SMARCE1, SMARCA2, SMARCD1, SMARCD3, SMARCB1, SMARCC2, DPF3, SMARCD2, BCL11A, ARID2, BCL7B, SS18L1, ARID4B

Column: NIHMS2112474-supplement-MMC1.xlsx-Chromatin_remodeling_complexes-Unnamed_1
Genes (6): CHRAC1, SMARCA5, BAZ1A, RBBP4, SMARCA1, BPTF

Column: NIHMS2112474-supplement-MMC1.xlsx-Chromatin_remodeling_complexes-Chromatin_Remodeling_Complexes_83
Genes (6): CHD3, CHD2, CHD5, CHD9, CHD4, CHD1

Column: NIHMS2112474-supplement-MMC1.xlsx-Chromatin_remodeling_complexes-Unnamed_4
Genes (25): RBBP7, ACTR8, MEAF6, ACTR6, BPTF, MORF4L2, KAT5, EP400, GATAD2A, GATAD2B, EPC2, RUVBL1, ATRX, TRRAP, MORF4L1, POLE3, VPS72, RBBP4, EPC1, NCOA2, YEATS4, RUVBL2, SRCAP, ACTR5, DMAP1

Column: NIHMS2112474-supplement-MMC1.xlsx-Histone_Variants_79-Histone_Variants_79
Genes (74): H2AC6, H4C16, H2BC12L, H2AC15, H2BC5, H4C11, H2BC13, H2BC15, MACROH2A1, H1-3, H2AC4, H3C6, H3C11, H2AC13, H4C9, H2AC8, H1-2, H2BC9, H2BC14, H2AC17, H1-10, H3C10, H4C13, H2AC18, H2BW1, H4C7, H3-5, H3C1, H3-3B, H2AC1, H2BC12, H3C4, H2AZ2, H2BC17, H2AZ1, H2BC11, H2BC3, H2AX, H1-7, H3C7, H2AC7, H4C4, H2AB3, H3C2, H3C3, H2BC1, H1-0, H4C3, H2BW2, H2AB2, H2AB1, H2AC20, H2BC21, H2AC14, H2AJ, MACROH2A2, H3-3A, H1-5, H4C5, H4C6, H4C12, H3C12, H1-8, H3C8, H4C2, H1-4, H4C8, H1-1, H3-4, H2AC16, H4C1, H3C14, H1-6, H2AC11
